Source: Rummagene, which extracts columns of genes from supplementary tables. Genes are given as human symbols even where the study used another organism, and not in the table's order.

Genes (12): CAMK2G BRSK1 CAMK2D CAMK2B BRAF CAMK1D CAMK2A BMX PTK6 BTK BRSK2 BLK
Column: mmc1.pdf-3-Unnamed_2

Genes (9): RAF1 CLK1 CLK4 DAPK1 CLK3 CSK DCLK2 CLK2 DAPK3
Column: mmc1.pdf-3-Unnamed_5

Genes (9): FLT4 PTK2 FGFR4 FLT1 FGR FES FGFR2 FER FGFR1
Column: mmc1.pdf-4-Unnamed_1

Genes (12): CSF1R IGF1R HCK HIPK1 GRK6 FYN HIPK3 HASPIN HIPK4 HIPK2 GRK7 MTOR
Column: mmc1.pdf-4-Unnamed_2

Genes (12): IRAK1 INSRR KDR ITK IRAK4 JAK1 MAPK9 MAPK10 MAPK8 INSR JAK3 JAK2
Column: mmc1.pdf-4-Unnamed_3

Genes (17): LATS2 KIT LATS1 LTK PDK1 PIM3 PRKACB STK10 EIF2AK3 MAP4K2 MAPK1 MAP4K5 PASK LCK MAP4K4 MAPK3 PIM2
Column: mmc1.pdf-5-Kinase

Genes (21): MELK MAP2K1 MINK1 MAP2K2 MARK3 MAPKAPK3 MARK4 MAPKAPK5 MARK1 MET MKNK2 PKN1 PRKACA MAP2K3 MKNK1 PRKCZ MERTK PLK1 PLK4 PLK3 PKN2
Column: mmc1.pdf-6-Kinase

Genes (29): PRKD3 SRPK3 NEK2 RPS6KA4 MST1 STK26 RPS6KA5 MST1R ROS1 NEK7 RPS6KA1 PRKX FRK ROCK1 RIPK2 MUSK STK38L RET STK3 PRKD2 NEK6 PRKACA PRKD1 ROCK2 NEK1 STK24 PTK2B PRKG1 NDRG1
Column: mmc1.pdf-7-Kinase

Genes (23): SGK1 SGK2 PAK3 RPS6KB2 PAK2 RPS6KA3 SRMS SPHK2 RPS6KA6 SRC NEK9 SIK2 SRPK1 SGK3 NEK7 SPHK1 SLK RPS6KA2 PAK4 SRPK2 PAK6 PAK5 PAK1
Column: mmc1.pdf-8-Kinase

Genes (14): TNIK TAOK3 TEK SRPK2 SYK NTRK1 NTRK2 NTRK3 TNK2 TEC TBK1 STK25 TAOK2 STK16
Column: mmc1.pdf-9-Kinase

Genes (7): TXK ZAP70 TSSK1B TYRO3 TTK TYK2 TSSK2
Column: mmc1.pdf-10-Kinase

Paper: PMC12466149
